Paper: PMC11445987
Source: Rummagene, which extracts columns of genes from supplementary tables. Genes are given as human symbols even where the study used another organism, and not in the table's order.

Column: 13100_2024_328_MOESM4_ESM.xlsx-Table_S8-Unnamed_1
Genes (9): ATF2 ATF3 BATF3 CAD DEAF1 IL6 NR5A1 XBP1 YBX1
